Gene lists read by software from the paper's tables and supplementary files (Rummagene). Names were converted to human gene symbols, whatever the organism studied; row order is not kept.

Genes (10): COQ2 COQ6 LAMB2 LMX1B MYH9 NPHS1 NPHS2 PDSS2 PTPRO SMARCAL1
Column: fped-04-00032.nxml--Genes
Caption: is the critical structure and has a critical role in pathogenesis of NS (Table **2**)  Genetic causes of nephrotic syndromeNPHS1NPHS2WT1 (NPHS4)SMARCAL1PLCE1 (NPHS3)PTPROLAMB2INF2 (FSGS 5)COQ6MYO1E (FSGS6)TRPC6 (FSGS2)COQ2LMX1BADCK4 (NPHS9)PDSS2ACTN4 (FSGS1)CD2AP (FSGS3)MYH9

Paper: PMC4814732
